Paper: PMC8106353 (part 3 of 3)
Source: Rummagene, which extracts columns of genes from supplementary tables. Genes are given as human symbols even where the study used another organism, and not in the table's order.

Column: pnas.2020125118.sd02.xlsx-Gene_list_CM_specific-Gene_name
Genes (738): A2M, AACS, AAK1, AARS1, ABAT, ABCD2, ABHD16A, ABHD2, ABLIM2, ACE, ACHE, ACLY, ADAMTS17, ADAMTS2, ADARB1, ADCYAP1R1, ADD2, ADGRA1, ADGRL1, ADIPOR1, ADM, ADNP, ADRA1A, ADRA2A, ADSL, AFF2, AFF4, AGK, AGPAT1, AHDC1, AIFM1, AKAP8L, AKT3, ALCAM, ALDH1L1, ALDH2, ALDH5A1, ALKBH5, AMPH, AMZ2, ANAPC11, ANK2, ANK3, ANKRD6, ANOS1, ANP32A, AP1B1, AP2M1, AP3B2, APBA1, APLNR, APP, APRT, AQP4, ARC, ARCN1, ARF6, ARHGAP32, ARHGEF9, ARID1B, ARL3, ARL6IP4, ARL6IP5, ARMC5, ASAP1, ASXL3, ATG13, ATP11A, ATP11C, ATP2A2, ATP2C1, ATP5F1A, ATP6V0A1, ATP6V1C1, ATP8A1, ATP8A2, ATRX, AUTS2, BACE1, BAD, BBS2, BCAS1, BCKDK, BCL6, BCR, BDNF, BHLHE40, BMAL1, BRAF, BRINP1, BRSK2, BTBD3, BTRC, CA10, CACNA1A, CACNA1C, CACNA1D, CACNA1E, CACNA1G, CACNA1H, CACNA1I, CACNA2D1, CACNA2D3, CACNB3, CACNB4, CACNG7, CACNG8, CADPS2, CALB2, CAMK4, CAMKK2, CAMKV, CAMTA2, CAPN2, CASK, CASP3, CBLN4, CCNDBP1, CCNH, CCNT2, CCSAP, CD44, CDC34, CDH13, CDH7, CDH8, CDK2AP1, CDKL5, CHD2, CHD3, CHD8, CHL1, CHRD, CHRM1, CHRM2, CHRM3, CHRNB2, CHST11, CIAPIN1, CIB2, CIC, CLASP2, CLCN7, CLIP2, CLSTN2, CMBL, CNKSR2, CNR1, CNTNAP4, COL15A1, COMT, COPS2, COPS5, CORO2B, CPNE6, CPNE7, CREBBP, CRIM1, CSNK1D, CSNK1G2, CSPG5, CTNNB1, CTSF, CTTN, CUL1, CUL3, CUX1, CYB5R3, CYP26B1, CYRIB, DACT2, DBP, DDX51, DEAF1, DEPTOR, DGKD, DGKI, DGKZ, DHX30, DIP2A, DLAT, DLD, DLG4, DLGAP1, DLGAP4, DMPK, DNAJA4, DNAJC10, DNAJC7, DOCK4, DPP4, DPP6, DSCAM, DTD1, DUSP14, DYNC1H1, DYRK1A, ECE2, ECHDC1, EDEM3, EEF1A2, EFNA5, EGR1, EHMT1, EIF4EBP1, EIF4H, EML1, EMX1, EMX2, ENC1, ENOPH1, EP300, EPHA4, EPHA5, EPHA6, EPHA7, ESRRG, ETFA, ETFB, ETV1, ETV6, FAM135B, FAM3C, FAM43A, FARSA, FBXO32, FHIP2B, FHOD3, FMN1, FNBP1L, FOS, FOXG1, FOXP1, FRZB, FSTL1, FXYD6, FZD3, GAA, GABRA1, GABRA3, GABRA5, GABRB3, GABRG2, GALNT18, GAP43, GDA, GDF10, GFAP, GFRA1, GFRA2, GIGYF2, GIT1, GJD2, GLRA3, GLRB, GLRX, GLRX3, GLYR1, GM2A, GNAL, GNAO1, GNAS, GNG2, GNG7, GPAM, GPD1, GPM6A, GPR153, GPR37, GPRC5B, GPRIN3, GRIA1, GRIA2, GRIA3, GRIA4, GRIK1, GRIK2, GRIK3, GRIN1, GRIN2B, GRM1, GRM3, GRM4, GRM7, GRM8, GSG1L, GSK3A, GSTA4, GTF2I, GUCY1A1, HAPLN3, HAPLN4, HCN1, HERC2, HEXA, HIRIP3, HIVEP2, HLF, HNRNPU, HOMER1, HRH3, HS6ST3, HSD17B12, HSPA9, HSPD1, HTR7, ID2, IDH2, IDH3A, IDH3B, IDUA, IGFBP3, IGFBP4, IGFBP5, IGFBP6, IGSF21, IGSF6, IK, IL1RAPL1, IMPA2, INA, INHBA, INPP5E, INPP5K, INPPL1, INSYN1, INSYN2A, IP6K1, IQSEC2, IRF3, ISOC1, ITGA7, ITGB1, ITM2C, ITPR1, JDP2, JMJD1C, KALRN, KANSL1, KCNB1, KCNB2, KCNC2, KCNC4, KCNH3, KCNH7, KCNJ6, KCNK9, KCNMA1, KCNQ3, KCNQ5, KCTD1, KCTD13, KCTD14, KCTD17, KCTD8, KDM5B, KDM6B, KIAA0319, KIAA0319L, KIF3C, KIF5A, KIT, KLC1, KLHDC8B, KLHL1, KMT2A, KMT2C, KMT2E, L1CAM, LAT, LGALSL, LGI4, LIMCH1, LIMK1, LRP8, LRRC3B, LYNX1, LYPD1, LYPLA2, MACROD2, MAGEL2, MAL2, MAP2K1, MAP2K2, MAPK1, MAPK11, MAPK3, MAPT, MARK1, MAVS, MBD2, MBD5, MBOAT7, MED13, MED13L, MED25, MEF2A, MEIS2, MEMO1, METTL9, MGAT1, MIB1, MICU1, MLF2, MON1B, MPPED1, MRPL38, MRPL44, MRTFB, MTCH2, MTMR2, MTMR9, MTPN, MXD4, MYCBP2, MYT1L, NBEA, NCDN, NCKAP1, NCOA2, NDN, NDUFA2, NDUFAF5, NDUFB7, NECAP1, NECTIN1, NEFM, NEK6, NEK9, NELFE, NETO1, NETO2, NEUROD6, NEXMIF, NFIA, NFIB, NFIC, NFIX, NFKBIB, NFXL1, NGEF, NID1, NKX2-1, NLGN2, NLGN4X, NME7, NNAT, NNT, NOG, NPAS2, NPNT, NPRL2, NPTX1, NPTXR, NPY1R, NR1D1, NR4A1, NR4A2, NR4A3, NRCAM, NREP, NRG1, NRIP3, NRN1, NRXN1, NRXN2, NRXN3, NSD1, NSDHL, NSG2, NT5DC2, NTNG2, NTRK2, NUDT21, NUP210, NUTF2, NXPH3, OPA1, OPCML, OXA1L, OXNAD1, P3H3, PACS1, PADI2, PAFAH1B1, PAK3, PAK5, PAK6, PAPSS1, PBRM1, PCDH1, PCDH17, PCDH19, PCDH9, PCP4L1, PDE1A, PDE1B, PDYN, PDZD8, PEG10, PEX5, PEX5L, PGAP6, PGRMC2, PHACTR2, PHGDH, PHKG2, PHLDB1, PHLDB2, PI4KA, PID1, PITPNA, PITPNC1, PITPNM2, PJA2, PLCG2, PLCH2, PLCL1, PLCXD2, PLXNA1, PLXNA4, PLXND1, PMVK, PNISR, PNPLA8, PODXL2, POGZ, POLR2F, POMGNT1, PPARGC1A, PPFIBP2, PPM1A, PPM1G, PPME1, PPP1R1B, PPP2R5D, PRDX2, PRDX6, PRKCA, PRKCG, PRR12, PSD, PSMD11, PSMD6, PSME2, PTCHD1, PTGR3, PTGS2, PTN, PTPN11, PTPN3, PTPRA, PTPRF, PTPRK, PTTG1IP, PYGL, QSOX1, RAB11FIP3, RAB1A, RAB7A, RADIL, RAF1, RAI1, RALBP1, RANGAP1, RASSF4, RBFA, RBFOX1, RBM7, RCAN2, REEP2, RELN, RERE, RGS2, RIMS1, RIMS3, RIN2, RIT1, RND3, RORA, RPRM, RPS19, RPS21, RPS5, RRM2, RTEL1, RTN4R, RTN4RL2, S1PR1, SAC3D1, SATB1, SATB2, SBNO1, SCAI, SCG2, SCN1A, SCN1B, SCN3B, SCN5A, SCN8A, SCUBE1, SDK1, SEC14L1, SEMA3A, SEMA3F, SEMA5B, SEMA6D, SEMA7A, SERPINF1, SETBP1, SETD1A, SETD2, SETD5, SEZ6, SFXN1, SGSM1, SHANK1, SHANK2, SHANK3, SHOC2, SLC12A5, SLC17A6, SLC1A1, SLC1A2, SLC1A3, SLC23A2, SLC29A4, SLC2A13, SLC30A3, SLC39A10, SLC4A10, SLC6A1, SLC8A1, SLC9A6, SLIT1, SLIT2, SMARCA5, SMG7, SNAP91, SNCA, SNX18, SNX33, SNX4, SOCS2, SORCS2, SORL1, SPARC, SPARCL1, SPAST, SPATS2L, SPOCK1, SPOCK2, SRCAP, SRGAP2, SRPK2, SRR, SRSF5, SST, SSTR2, ST3GAL4, ST6GALNAC5, STAU1, STMN2, STMN4, STUB1, STXBP6, SULF1, SUSD4, SV2B, SYN1, SYN2, SYNGAP1, SYNJ2, SYNPR, SYT4, TAGLN3, TAOK2, TBR1, TENM3, THRB, TIMP2, TLCD3B, TM2D3, TMEM130, TMEM145, TMEM179, TMEM215, TMEM63C, TMOD1, TMUB1, TMX4, TNC, TNNI3, TOMM20, TOMM70, TOX, TOX4, TPBG, TPPP, TRIB3, TRIM3, TRIM36, TRO, TRPC3, TRPC5, TSC1, TSHZ3, TSPYL2, TSPYL4, TXNDC11, UBN1, UGGT1, UROD, USP11, USP36, VAT1, VAV3, VDAC2, VPS52, VSTM2B, WAC, WDR1, WDR47, WHRN, WLS, WNK2, WNT7B, WRNIP1, YWHAZ, ZBTB18, ZDHHC14, ZDHHC2, ZDHHC7, ZEB2, ZHX1, ZNHIT1, ZSCAN25, ZZEF1

Column: pnas.2020125118.sd02.xlsx-All_gene_list_in_CM_V1-GeneSymbol
Genes (738): A2M, AACS, AAK1, AARS1, ABAT, ABCD2, ABHD16A, ABHD2, ABLIM2, ACE, ACHE, ACLY, ADAMTS17, ADAMTS2, ADARB1, ADCYAP1R1, ADD2, ADGRA1, ADGRL1, ADIPOR1, ADM, ADNP, ADRA1A, ADRA2A, ADSL, AFF2, AFF4, AGK, AGPAT1, AHDC1, AIFM1, AKAP8L, AKT3, ALCAM, ALDH1L1, ALDH2, ALDH5A1, ALKBH5, AMPH, AMZ2, ANAPC11, ANK2, ANK3, ANKRD6, ANOS1, ANP32A, AP1B1, AP2M1, AP3B2, APBA1, APLNR, APP, APRT, AQP4, ARC, ARCN1, ARF6, ARHGAP32, ARHGEF9, ARID1B, ARL3, ARL6IP4, ARL6IP5, ARMC5, ASAP1, ASXL3, ATG13, ATP11A, ATP11C, ATP2A2, ATP2C1, ATP5F1A, ATP6V0A1, ATP6V1C1, ATP8A1, ATP8A2, ATRX, AUTS2, BACE1, BAD, BBS2, BCAS1, BCKDK, BCL6, BCR, BDNF, BHLHE40, BMAL1, BRAF, BRINP1, BRSK2, BTBD3, BTRC, CA10, CACNA1A, CACNA1C, CACNA1D, CACNA1E, CACNA1G, CACNA1H, CACNA1I, CACNA2D1, CACNA2D3, CACNB3, CACNB4, CACNG7, CACNG8, CADPS2, CALB2, CAMK4, CAMKK2, CAMKV, CAMTA2, CAPN2, CASK, CASP3, CBLN4, CCN2, CCNDBP1, CCNH, CCNT2, CCSAP, CD44, CDC34, CDH13, CDH7, CDH8, CDK2AP1, CDKL5, CHD2, CHD3, CHD8, CHL1, CHRD, CHRM1, CHRM2, CHRM3, CHRNB2, CHST11, CIAPIN1, CIB2, CIC, CLASP2, CLCN7, CLIP2, CLSTN2, CMBL, CNKSR2, CNR1, CNTNAP4, COL15A1, COMT, COPS2, COPS5, CORO2B, CPNE6, CPNE7, CREBBP, CRIM1, CSNK1D, CSNK1G2, CSPG5, CTNNB1, CTSF, CTTN, CUL1, CUL3, CUX1, CYB5R3, CYP26B1, CYRIB, DACT2, DBP, DDX51, DEAF1, DEPTOR, DGKD, DGKI, DGKZ, DHX30, DIP2A, DLAT, DLD, DLG4, DLGAP1, DLGAP4, DMPK, DNAJA4, DNAJC10, DNAJC7, DOCK4, DPP4, DPP6, DSCAM, DTD1, DUSP14, DYNC1H1, DYRK1A, ECE2, ECHDC1, EDEM3, EEF1A2, EFNA5, EGR1, EHMT1, EIF4EBP1, EIF4H, EML1, EMX1, EMX2, ENC1, ENOPH1, EP300, EPHA4, EPHA5, EPHA6, EPHA7, ETFA, ETFB, ETV1, ETV6, FAM135B, FAM3C, FAM43A, FARSA, FBXO32, FHIP2B, FHOD3, FMN1, FNBP1L, FOS, FOXG1, FOXP1, FRZB, FSTL1, FXYD6, FZD3, GAA, GABRA1, GABRA3, GABRA5, GABRB3, GABRG2, GALNT18, GAP43, GDA, GDF10, GFAP, GFRA1, GFRA2, GIGYF2, GIT1, GJD2, GLRA3, GLRB, GLRX, GLRX3, GLYR1, GM2A, GNAL, GNAO1, GNAS, GNG2, GNG7, GPAM, GPD1, GPM6A, GPR153, GPR37, GPRC5B, GPRIN3, GRIA1, GRIA2, GRIA3, GRIA4, GRIK1, GRIK2, GRIK3, GRIN1, GRIN2B, GRM1, GRM3, GRM4, GRM7, GRM8, GSG1L, GSK3A, GSTA4, GTF2I, GUCY1A1, HAPLN3, HAPLN4, HCN1, HERC2, HEXA, HIRIP3, HIVEP2, HLF, HNRNPU, HOMER1, HRH3, HS6ST3, HSD17B12, HSPA9, HSPD1, HTR7, ID2, IDH2, IDH3A, IDH3B, IDUA, IGFBP3, IGFBP4, IGFBP5, IGFBP6, IGSF21, IGSF6, IK, IL1RAPL1, IMPA2, INA, INHBA, INPP5E, INPP5K, INPPL1, INSYN1, INSYN2A, IP6K1, IQSEC2, IRF3, ISOC1, ITGA7, ITGB1, ITM2C, ITPR1, JDP2, JMJD1C, KALRN, KANSL1, KCNB1, KCNB2, KCNC2, KCNC4, KCNH3, KCNH7, KCNJ6, KCNK9, KCNMA1, KCNQ3, KCNQ5, KCTD1, KCTD13, KCTD14, KCTD17, KCTD8, KDM5B, KDM6B, KIAA0319, KIAA0319L, KIF3C, KIF5A, KIT, KLC1, KLHDC8B, KLHL1, KMT2A, KMT2C, KMT2E, L1CAM, LAT, LGALSL, LGI4, LIMCH1, LIMK1, LRP8, LRRC3B, LYNX1, LYPD1, LYPLA2, MACROD2, MAGEL2, MAL2, MAP2K1, MAP2K2, MAPK1, MAPK11, MAPK3, MAPT, MARK1, MAVS, MBD2, MBD5, MBOAT7, MED13, MED13L, MED25, MEF2A, MEIS2, MEMO1, METTL9, MGAT1, MIB1, MICU1, MLF2, MON1B, MPPED1, MRPL38, MRPL44, MRTFB, MTCH2, MTMR2, MTMR9, MTPN, MXD4, MYCBP2, MYT1L, NBEA, NCDN, NCKAP1, NCOA2, NDN, NDUFA2, NDUFAF5, NDUFB7, NECAP1, NECTIN1, NEFM, NEK6, NEK9, NELFE, NETO1, NETO2, NEUROD6, NEXMIF, NFIA, NFIB, NFIC, NFIX, NFKBIB, NFXL1, NGEF, NID1, NKX2-1, NLGN2, NLGN4X, NME7, NNAT, NNT, NOG, NPAS2, NPNT, NPRL2, NPTX1, NPTXR, NPY1R, NR1D1, NR4A1, NR4A2, NR4A3, NRCAM, NREP, NRG1, NRIP3, NRN1, NRXN1, NRXN2, NRXN3, NSD1, NSDHL, NSG2, NT5DC2, NTNG2, NTRK2, NUDT21, NUP210, NUTF2, NXPH3, OPA1, OPCML, OXA1L, OXNAD1, P3H3, PACS1, PADI2, PAFAH1B1, PAK3, PAK5, PAK6, PAPSS1, PBRM1, PCDH1, PCDH17, PCDH19, PCDH9, PCP4L1, PDE1A, PDE1B, PDYN, PDZD8, PEG10, PEX5, PEX5L, PGAP6, PGRMC2, PHACTR2, PHGDH, PHKG2, PHLDB1, PHLDB2, PI4KA, PID1, PITPNA, PITPNC1, PITPNM2, PJA2, PLCG2, PLCH2, PLCL1, PLCXD2, PLXNA1, PLXNA4, PLXND1, PMVK, PNISR, PNPLA8, PODXL2, POGZ, POLR2F, POMGNT1, PPARGC1A, PPFIBP2, PPM1A, PPM1G, PPME1, PPP1R1B, PPP2R5D, PRDX2, PRDX6, PRKCA, PRKCG, PRR12, PSD, PSMD11, PSMD6, PSME2, PTCHD1, PTGR3, PTGS2, PTN, PTPN11, PTPN3, PTPRA, PTPRF, PTPRK, PTTG1IP, PYGL, QSOX1, RAB11FIP3, RAB1A, RAB7A, RADIL, RAF1, RAI1, RALBP1, RANGAP1, RASSF4, RBFA, RBFOX1, RBM7, RCAN2, REEP2, RELN, RERE, RGS2, RIMS1, RIMS3, RIN2, RIT1, RND3, RORA, RPRM, RPS19, RPS21, RPS5, RRM2, RTEL1, RTN4R, RTN4RL2, S1PR1, SAC3D1, SATB1, SATB2, SBNO1, SCAI, SCG2, SCN1A, SCN1B, SCN3B, SCN5A, SCN8A, SCUBE1, SDK1, SEC14L1, SEMA3A, SEMA3F, SEMA5B, SEMA6D, SEMA7A, SERPINF1, SETBP1, SETD1A, SETD2, SETD5, SEZ6, SFXN1, SGSM1, SHANK1, SHANK2, SHANK3, SHOC2, SLC12A5, SLC17A6, SLC1A1, SLC1A2, SLC1A3, SLC23A2, SLC29A4, SLC2A13, SLC30A3, SLC39A10, SLC4A10, SLC6A1, SLC8A1, SLC9A6, SLIT1, SLIT2, SMARCA5, SMG7, SNAP91, SNCA, SNX18, SNX33, SNX4, SOCS2, SORCS2, SORL1, SPARC, SPARCL1, SPAST, SPATS2L, SPOCK1, SPOCK2, SRCAP, SRGAP2, SRPK2, SRR, SRSF5, SST, SSTR2, ST3GAL4, ST6GALNAC5, STAU1, STMN2, STMN4, STUB1, STXBP6, SULF1, SUSD4, SV2B, SYN1, SYN2, SYNGAP1, SYNJ2, SYNPR, SYT4, TAGLN3, TAOK2, TBR1, TENM3, THRB, TIMP2, TLCD3B, TM2D3, TMEM130, TMEM145, TMEM179, TMEM215, TMEM63C, TMOD1, TMUB1, TMX4, TNC, TNNI3, TOMM20, TOMM70, TOX, TOX4, TPBG, TPPP, TRIB3, TRIM3, TRIM36, TRO, TRPC3, TRPC5, TSC1, TSHZ3, TSPYL2, TSPYL4, TXNDC11, UBN1, UGGT1, UROD, USP11, USP36, VAT1, VAV3, VDAC2, VPS52, VSTM2B, WAC, WDR1, WDR47, WHRN, WLS, WNK2, WNT7B, WRNIP1, YWHAZ, ZBTB18, ZDHHC14, ZDHHC2, ZDHHC7, ZEB2, ZHX1, ZNHIT1, ZSCAN25, ZZEF1

Column: pnas.2020125118.sd05.xlsx-Gene_list_CM_specific-Gene_name; pnas.2020125118.sd05.xlsx-All_gene_list_in_CM_MGB-GeneSymbol
Genes (619): AACS, AAK1, AARS1, ABAT, ABHD2, ABI3BP, ABLIM3, ACE, ACHE, ACLY, ADAMTS17, ADAMTS2, ADARB1, ADCYAP1, ADCYAP1R1, ADD2, ADGRL1, ADM, ADRA2A, AGK, AGPAT1, AKAP8L, ALDH2, ALDH5A1, AMIGO2, AMPH, ANK2, ANK3, ANKRD34B, ANOS1, ANP32A, ANXA2, AP2M1, AP3B2, APBA1, APP, APRT, ARC, ARCN1, ARHGAP32, ARL6IP4, ARL6IP5, ASAP1, ASXL3, ATP1B2, ATP2A2, ATP2C1, ATP5F1A, ATP6V0A1, ATP6V1C1, ATP8A2, ATRX, AUTS2, B3GALT1, B3GALT2, BAALC, BACE1, BBS2, BCAS1, BCL6, BCR, BMAL1, BRAF, BRINP1, BRINP2, BRSK2, BTBD3, BTBD9, CA10, CACNA1A, CACNA1C, CACNA1E, CACNA1G, CACNA1H, CACNA2D1, CACNA2D2, CACNB4, CACNG5, CACNG7, CADM1, CALB2, CAMK4, CAMKK2, CAMKV, CARTPT, CASK, CBLN1, CBLN4, CCDC184, CCK, CCN2, CCNDBP1, CD47, CDC34, CDH13, CDH6, CDH8, CDHR1, CDK2AP1, CDKL5, CERK, CHD3, CHD8, CHL1, CHRD, CHRM3, CHRNA4, CHRNB2, CHST11, CIAPIN1, CIT, CLASP2, CLCN7, CLIP2, CLMN, CLMP, CLVS2, CNKSR2, CNKSR3, CNP, COL15A1, COL25A1, COPS5, CORO2B, CPLX3, CPNE6, CPNE7, CREBBP, CRH, CRHBP, CRTAC1, CRYM, CSNK1D, CSPG5, CTNNA2, CTNNB1, CTSF, CTTN, CUX1, CYB5R3, CYGB, CYRIA, CYRIB, DEAF1, DEXI, DGKD, DGKZ, DKK3, DLAT, DLG4, DLGAP4, DMTN, DNAJC7, DPP6, DPYSL5, DSCAM, DTNBP1, DUSP14, DYNC1H1, ECE2, EDEM3, EDNRB, EEF1A2, EEF2K, EFNA5, EFNB3, EGR1, EGR2, EHMT1, EIF4H, ENOPH1, EPC1, EPHA4, EPHA5, ESRRG, ETFA, FAM135B, FAM3C, FAM43A, FBXO32, FBXW7, FGF11, FGF9, FHOD3, FIBIN, FIGN, FNBP1L, FOS, FOXP2, FSTL1, GABRA1, GABRA3, GABRA5, GABRB3, GABRD, GABRG2, GAD1, GAD2, GAP43, GBX2, GDA, GFAP, GFRA1, GIT1, GJC1, GJD2, GLRA3, GLRB, GLRX3, GLUD1, GLYR1, GM2A, GNAL, GNAO1, GNAS, GNB4, GPM6B, GPR12, GPR153, GPRC5C, GRIA2, GRID2IP, GRIK2, GRIK3, GRIN1, GRIN2B, GRIN3A, GRM1, GRM4, GRM7, GSG1L, GSK3A, GSTA4, GTF2I, GUCY1A1, HCRTR2, HERC1, HIVEP2, HLF, HNRNPU, HOMER2, HRH3, HS6ST3, HSD17B12, HSPD1, HTR7, ID2, IDH2, IDH3A, IDUA, IGFBP3, IGFBP4, IGFBP5, IGSF21, IGSF9B, IL1RAP, INA, INPP5A, INSYN1, INSYN2A, IP6K1, IRX1, ISOC1, ITGA7, ITGB1, ITM2C, ITPR1, ITPR2, JDP2, JMJD1C, KCNA4, KCNAB2, KCNB1, KCNC2, KCNH2, KCNH8, KCNIP1, KCNJ6, KCNMA1, KCNQ3, KCTD1, KCTD13, KCTD17, KCTD2, KDM6B, KIF3C, KIF5A, KIT, KITLG, KLC1, KLHDC8B, KLHL1, KMT5A, L1CAM, LCP1, LDLR, LEF1, LGI4, LHFPL3, LHFPL6, LHX9, LIFR, LIMCH1, LIMK1, LIN7A, LMO1, LRP8, LRRC3B, LRRC55, LRRTM1, LRTM2, LY6H, LYNX1, LYPD1, MAGEL2, MAL2, MAP2K1, MAP2K2, MAPK1, MAPK11, MAPT, MARK1, MAS1, MBOAT7, MBP, MEF2A, MEIS2, MET, METTL9, MIB1, MICU1, MLF2, MON1B, MPPED1, MRAP2, MRPL38, MRTFB, MSI2, MTCH2, MTMR9, MYO16, MYO5B, MYT1L, NBEA, NCDN, NCKAP1, NDN, NDNF, NDUFB7, NECAB1, NECAB2, NECAP1, NECTIN1, NEFM, NETO1, NETO2, NF1, NFE2L3, NFXL1, NKX2-1, NLGN1, NLGN2, NLGN4X, NOG, NOS1, NPC2, NPNT, NPTX1, NPTX2, NPTXR, NR1D1, NRCAM, NREP, NRG1, NRIP3, NRN1, NRSN2, NRXN1, NRXN2, NRXN3, NSD1, NSDHL, NSG2, NTN1, NTNG1, NTRK2, NTS, NUTF2, NXPH3, NYAP2, OGFRL1, OPA1, OPCML, OPRK1, OSBPL2, OTX2, OXA1L, PACS1, PADI2, PAFAH1B1, PAK3, PAK5, PAK6, PAM, PAMR1, PAPSS1, PBRM1, PCDH10, PCDH17, PCDH19, PCDH9, PCP4, PCP4L1, PDE1B, PDE5A, PDGFD, PDZD8, PEX5, PEX5L, PGRMC2, PHGDH, PI4KA, PID1, PITPNA, PITPNC1, PITPNM2, PJA2, PKIA, PLCB1, PLCH2, PLCXD2, PLEKHG1, PLXNA1, PLXNA4, PLXNB2, PNISR, PODXL2, PPARGC1A, PPIF, PPM1G, PRDX2, PRDX3, PRDX6, PRICKLE1, PRKCA, PRKCD, PRKCG, PROX1, PRR12, PSD, PSMD11, PSME2, PTCHD1, PTGR3, PTK2B, PTN, PTPN11, PTPN3, PTPRA, PTPRF, PTPRO, PTTG1IP, RAB11FIP3, RAB1A, RAB7A, RADIL, RANGAP1, RAP1GAP, RASD2, RASGRP2, RASSF4, RBFA, RBFOX1, RBP4, RCAN2, RCN1, RCN2, REEP2, RELN, RGS4, RIMS3, ROBO1, RORA, RORB, RPS21, RSRP1, RTN4R, RTN4RL2, S100B, SAMD14, SBNO1, SCAI, SCG2, SCG5, SCN1A, SCN1B, SCN3B, SCN8A, SCUBE1, SDHB, SEMA3A, SEMA3F, SEMA5B, SEMA6D, SEMA7A, SERPINE2, SERPINF1, SETBP1, SETD1A, SETD2, SEZ6, SFXN1, SHANK2, SHANK3, SHOC2, SIPA1L2, SLC12A2, SLC12A5, SLC17A6, SLC1A1, SLC1A2, SLC24A3, SLC29A4, SLC2A13, SLC39A10, SLC39A6, SLC6A7, SLC8A1, SLC9A6, SMG7, SNAP91, SNX18, SOCS2, SORCS2, SORL1, SOX14, SPARC, SPARCL1, SPAST, SPATS2L, SPOCK1, SPOCK2, SPP1, SRCAP, SRGAP2, SRPK2, SRSF5, SSTR4, ST6GALNAC5, STMN2, STMN4, STRIP2, STUB1, STXBP6, SULF1, SUSD4, SYN1, SYN2, SYNGAP1, SYNJ1, SYNJ2, SYNPR, SYT12, SYT4, TAC1, TAGLN3, TBC1D24, TENM3, TGFA, THBS1, TIMP2, TIMP3, TLCD3B, TLE4, TM2D3, TMED3, TMEM108, TMEM130, TMEM145, TMEM179, TMEM215, TMX4, TNFRSF21, TNNT1, TOMM20, TOMM70, TOX, TOX4, TPBG, TPPP3, TRANK1, TRIM3, TRIP12, TRPC3, TSHZ1, TSPAN2, TSPYL2, TSPYL4, TYMS, UCP2, UNC5D, USP11, USP9X, VAT1, VDAC2, VGF, VSTM2B, VWC2, WDR1, WDR47, WHRN, WLS, WNK2, WNT4, YWHAZ, ZDHHC14, ZHX1, ZIC1, ZNHIT1

Column: pnas.2020125118.sd01.xlsx-Gene_list_CM_specific-Gene_name; pnas.2020125118.sd01.xlsx-All_gene_list_in_CM_S1-GeneSymbol
Genes (685): AACS, AAK1, AARS1, ABAT, ABCB9, ABHD16A, ABHD2, ABI3BP, ACE, ACLY, ADARB1, ADCY2, ADCY8, ADCYAP1, ADCYAP1R1, ADD2, ADGRA1, ADGRL1, ADNP, ADRA1A, ADSL, AFF2, AFF4, AGK, AGPAT1, AGTPBP1, AHCYL1, AHDC1, AIFM1, AKAP8L, ALCAM, ALDH1L1, ALDH2, ALKBH5, AMOTL1, AMPH, AMZ2, ANAPC11, ANK2, ANK3, ANKRD11, ANO10, ANOS1, ANP32A, AP1B1, AP2M1, AP3B2, APBA1, APH1A, APP, ARC, ARCN1, ARF6, ARHGAP32, ARHGEF25, ARHGEF9, ARL10, ARL3, ARL6IP4, ARL6IP5, ASAP1, ASXL3, ATG13, ATP11C, ATP1B2, ATP2A2, ATP2C1, ATP5F1A, ATP6V0A1, ATP6V1C1, ATP8A1, ATP8A2, ATRX, AUTS2, BAALC, BACE1, BBS2, BCKDK, BDNF, BHLHE40, BMAL1, BRAF, BRINP1, BRSK2, BTBD3, BTBD9, BTRC, CA10, CACNA1A, CACNA1C, CACNA1E, CACNA1G, CACNA1H, CACNA1I, CACNA2D1, CACNA2D3, CACNB3, CACNB4, CACNG7, CACNG8, CADPS2, CALB2, CAMK4, CAMKK2, CAMKV, CAMTA2, CASK, CASP3, CAV1, CBLN4, CCDC22, CCK, CCKBR, CCN2, CCN3, CCNH, CCNT2, CD44, CDC34, CDH12, CDH13, CDH6, CDH8, CDKL5, CERK, CHD2, CHD3, CHL1, CHRD, CHRM1, CHRM2, CHRM3, CHRNB2, CIAPIN1, CIC, CIT, CLASP2, CLCN3, CLIP2, CLMP, CLSTN2, CNKSR2, CNP, COL15A1, COMT, COPS5, CORO2B, CPNE6, CPNE7, CREBBP, CRH, CRHBP, CRIM1, CRYM, CSNK1D, CSNK1G2, CSPG5, CTNNB1, CTSF, CTTN, CUL1, CUX1, CYB5R3, CYP26B1, CYRIB, DACT2, DBP, DDX51, DEAF1, DEXI, DGKD, DGKI, DGKZ, DHX30, DLAT, DLD, DLG4, DLGAP1, DLGAP4, DNAJA4, DNAJC10, DNAJC7, DNER, DOC2A, DOCK4, DPP6, DRD1, DSCAM, DTD1, DUSP14, DYNC1H1, DYRK1A, EBF1, ECHDC1, EDEM3, EEF1A2, EFNA5, EFNB3, EGR1, EI24, EIF4H, EML1, EMP2, EMX1, ENC1, ENOPH1, EPC1, EPHA4, EPHA5, ESRRG, ETFB, ETV1, FAM135B, FAM3C, FAM43A, FARSA, FBXO32, FHDC1, FIGN, FMN1, FNBP1L, FOS, FOXG1, FOXP1, FRZB, FXYD6, FZD3, GABRA1, GABRA3, GABRA4, GABRA5, GABRB3, GABRG1, GABRG2, GAD1, GAD2, GAP43, GDA, GDF10, GFAP, GFRA2, GIT1, GLRA3, GLRB, GLRX, GLRX3, GLUD1, GLYR1, GM2A, GNAO1, GNAS, GNB4, GNG2, GPAM, GPD1, GPM6A, GPR153, GPRC5B, GPRIN3, GREB1, GRIA1, GRIA2, GRIA3, GRID1, GRIK1, GRIK2, GRIK5, GRIN1, GRIN2A, GRIN2B, GRM1, GRM3, GRM7, GRM8, GSG1L, GSK3A, GSTA4, GTF2I, GUCY1A1, HADH, HAPLN4, HERC1, HES6, HEXA, HIRIP3, HIVEP2, HLF, HNRNPU, HOMER1, HRAS, HS6ST3, HSD11B1, HSD17B12, HSPA9, HSPD1, HTR2A, HTR7, ICAM5, ID2, IDH2, IDH3A, IDH3B, IDUA, IGFBP3, IGFBP4, IGSF21, IGSF9B, IK, IMPA2, INA, INSYN1, INSYN2A, IP6K1, IQSEC2, IRF2BPL, ISOC1, ITGA7, ITGB1, ITM2C, ITPR1, JAKMIP1, JDP2, JMJD1C, KALRN, KANSL1, KCNAB2, KCNB1, KCNB2, KCNC2, KCNC4, KCNH3, KCNH7, KCNIP1, KCNJ6, KCNMA1, KCNQ3, KCNQ5, KCTD1, KCTD13, KCTD2, KCTD4, KCTD8, KDM5B, KDM6B, KIAA0319, KIF3C, KIF5A, KLC1, KLHDC8B, KLHL1, KMT2A, KMT2E, KMT5A, L1CAM, LGALS1, LGI4, LIMCH1, LMO3, LOXL1, LRP8, LRRC3B, LYNX1, LYPD1, LYPLA2, MAL2, MAP2K2, MAPK1, MAPK11, MAPK3, MAPT, MARK1, MBD5, MBOAT7, MED24, MED25, MEF2A, METTL9, MIB1, MICU1, MLF2, MPPED1, MRPL38, MRTFB, MTMR9, MTPN, MXD4, MYCBP2, MYO5B, MYT1L, NBEA, NCDN, NCKAP1, NDN, NDUFB7, NDUFS4, NECAP1, NECTIN1, NEFM, NETO1, NEUROD6, NEXMIF, NFIA, NFIB, NFIX, NFKBIB, NGEF, NKX2-1, NLGN1, NLGN4X, NNT, NOG, NOS1, NPAS2, NPRL2, NPTX1, NPTXR, NPY, NR1D1, NR4A1, NR4A3, NRCAM, NREP, NRG1, NRIP3, NRN1, NRXN1, NRXN2, NRXN3, NSDHL, NSG2, NTN4, NTRK2, NUDT21, NUP210, NUTF2, NXPH3, OPCML, OPRK1, OVOL2, OXA1L, PACS1, PADI2, PAFAH1B1, PAK3, PAK5, PAK6, PAPSS1, PARVA, PAX6, PBRM1, PCDH1, PCDH10, PCDH17, PCDH9, PCP4, PDE1A, PDE1B, PDZD8, PEG10, PEX5, PEX5L, PGAP6, PGRMC2, PHACTR2, PHGDH, PHKG2, PHLDB1, PI4KA, PITPNA, PITPNC1, PITPNM2, PJA2, PKIA, PLCB1, PLCH2, PLCXD2, PLXNA1, PLXNA4, PLXND1, PMVK, PNISR, PNPLA8, PODXL2, PPARGC1A, PPM1A, PPM1G, PPME1, PPP2R5D, PRDX2, PRDX6, PRKCA, PRKCG, PROX1, PRPH, PRR12, PSD, PSMD11, PSMD6, PTGR3, PTN, PTPN11, PTPN13, PTPN3, PTPRA, PTPRF, PTPRK, PTPRO, PTTG1IP, PVALB, PYGL, QSOX1, RAB11FIP3, RAB1A, RAB39B, RAB7A, RAF1, RAI1, RALBP1, RANGAP1, RAP1GAP, RASAL1, RASD2, RASGRF2, RASSF4, RBFA, RBFOX1, RBP4, RCAN2, RCN2, REEP2, RELN, RGS14, RIMS1, RIMS3, ROBO1, RORB, RPRM, RPS19, RPS21, RPS5, RSPO2, RSRP1, RTEL1, RTN4R, RTN4RL2, SAMD14, SATB1, SATB2, SBNO1, SCG2, SCN1B, SCN3B, SCN5A, SCN8A, SCUBE1, SDHB, SEC14L1, SEMA3C, SEMA5B, SEMA6D, SEMA7A, SERPINE2, SETBP1, SETD1A, SETD2, SEZ6, SF3B1, SFXN1, SGSM1, SHANK1, SHANK2, SHANK3, SHOC2, SLC12A2, SLC12A5, SLC17A7, SLC1A1, SLC1A2, SLC1A3, SLC23A2, SLC24A3, SLC29A4, SLC2A13, SLC30A3, SLC39A10, SLC6A1, SLC6A7, SLC8A1, SLC9A6, SLIT1, SLIT2, SMG7, SMPD1, SNAP91, SNCA, SNX18, SNX4, SORCS2, SORCS3, SORL1, SOX14, SPARC, SPARCL1, SPAST, SPATS2L, SPOCK1, SPOCK2, SPON1, SRCAP, SRGAP2, SRPK2, SRR, SRSF5, SST, STAU1, STMN2, STMN4, STRIP2, STXBP6, SV2A, SV2B, SYN1, SYN2, SYNGAP1, SYNPR, SYT12, SYT4, TAC1, TAGLN3, TAOK2, TBR1, TCF4, TENM3, TESC, THBS1, THRB, TIMP2, TLCD3B, TLE4, TM2D3, TMEM108, TMEM130, TMEM179, TMEM196, TMEM215, TMOD1, TMUB1, TMX4, TNFRSF21, TOMM20, TOX4, TPPP3, TRANK1, TRIM3, TSC1, TSHZ1, TSPYL2, TSPYL4, TUBGCP4, TYRO3, UBR4, UNC13B, USP11, VAT1, VAV3, VDAC2, VEGFC, VGF, VPS39, VSTM2B, VWC2, WAC, WDR1, WDR47, WHRN, WNK2, WRNIP1, XCL1, YWHAZ, ZBTB18, ZDHHC14, ZDHHC7, ZEB2, ZNHIT1, ZSCAN25
